Paper: PMC3519802
Gene lists read by software from the paper's tables and supplementary files (Rummagene). Names were converted to human gene symbols, whatever the organism studied; row order is not kept.

Column: pone.0050330.s001.doc-0-Allozyme
Caption: at several allozyme markers with multilocus F st values ranging from 0.08 to 0.20 (**Table S1**)  Fst values obtained in comparisons between clusters obtained for Patella rustica . (DOC)  Click here for additional data file
Genes (7): PGD, PGM2, PGM1, PEPD, MMP12, GPI, MDH2
